Gene lists read by software from the paper's tables and supplementary files (Rummagene). Names were converted to human gene symbols, whatever the organism studied; row order is not kept.

Genes (1774): PI4KB, SH3GLB2, MAP3K7CL, SMAD5, TP73, ENDOG, FUCA2, PDCD10, HELB, SANBR, AP5B1, MAD2L1BP, CYFIP1, TCIRG1, SS18L1, PIK3IP1, SAMD11, ALG1, MED31, KIF9, NOP58, TMEM92, MAGED2, PARP11, KANSL3, GCH1, FNIP1, EPSTI1, ADCY7, RPS9, PHOX2A, GHDC, SEC61A2, CREB5, DNMBP, DCAF16, H1-5, ARRDC1, RHOA, SNX9, CPSF6, MKI67, SRR, CCL5, NUDT17, PARP4, SP4, SETDB1, ZNF512, SNAPC5, TMEM9B, CRK, ITGA7, DAG1, CALHM2, SCFD2, TOPORS, PBRM1, CFI, SGTA, TTC17, SCARB2, PEPD, RBM28, FAM168B, PIK3CD, STARD5, MRPS18C, IPPK, EVA1B, EIF3E, DBP, LYSMD3, EIF2AK4, TANGO2, TOE1, MYD88, NR5A2, PROZ, NDST1, PANX1, BUD23, KAT2A, ANXA9, PTRHD1, ZCCHC2, CCNE2, FUZ, CASP1, TBC1D15, ANGPTL6, SRRM5, HK3, MMP24, NFKBIZ, CPT2, PSMB9, KAT2B, SAA2, HIGD1B, SH2D3A, MTMR10, ENTPD1, PTK2B, FANCI, PAXBP1, PRUNE1, SLC35B1, SNX4, FRMD4B, CGREF1, CCR1, RNASEH2C, KBTBD11, KMO, JMJD4, SAA1, CYP2R1, BEX3, QPCTL, AGK, SNU13, LIPM, PPP6R2, FMNL3, ARMC5, TRPT1, MRAP, DCTN5, FAM217A, SDAD1, NMB, WDR33, BAG1, ILK, LYST, SEMA4G, SLC24A5, CD109, IFT140, C1GALT1, KRABD3, CLN5, CSF2RB, RS1, CDKN2A, CALML4, IFT20, CIAO3, SOCS3, TMSB4X, CABP7, AFF3, GUCY1A1, CXCL9, ZNF782, CNOT4, ABCE1, PPIA, PTPN22, TXNRD2, CEP250, CSRP1, PIGQ, FIS1, C1orf56, SLC39A1, RFX2, PDXK, LSMEM2, FLII, SP100, BTD, TAB1, CFAP73, CDKL1, NCK2, RNF123, IGLL5, GLTP, TRIP10, THTPA, SATL1, GBP1, GMPR2, SERBP1, TLCD2, DHX32, MAP3K3, PLA2G2F, GDF11, CLTA, CENPU, ORM1, IL24, RAB1B, RASL11B, IL1B, BRF1, C19orf33, OR1D5, RNMT, ATP1B1, IQGAP2, UBE2S, DROSHA, WHR1, DEGS1, DDN, B3GALNT2, HDGFL3, CDK5RAP2, TCF20, VTI1A, PER1, RAMAC, CPT1A, VPS37A, FER, GK5, RBM15B, PPP1R3D, STOM, KIAA2013, SNRPB, DUS2, STK26, METTL14, PRR3, FBXO21, MAP4K4, PTCH1, PDCL, HP, AOAH, TSHZ1, NCAPG, NAPEPLD, ZFAND6, ZSWIM6, ZRANB2, DNAH7, VOPP1, DELE1, STUB1, MLXIP, DHX58, COL4A2, PDHX, DENND1C, RMP64, CD14, MAP3K12, KANK3, CCDC174, BET1L, PSMC3, ATXN1, GFM2, SIGLEC1, SENP6, PPIF, PODXL2, TAF15, LAS1L, CDS2, ACVR2A, PSTPIP2, CTNNBL1, NOP9, TIMELESS, ZNF7, ZNF267, PCED1B, CYB561D2, S100A6, RTN4RL2, TMEM144, GNL3L, SELENOK, ZNF532, USP7, ISYNA1, INSR, SSB, ZNF232, FAR2, FASTKD2, RELL2, ARHGEF7, PPP2R5D, KDM7A, ZNF490, PML, ZNF497, ITIH3, AGO3, CEBPZ, PRR12, C10orf105, CCDC85C, TMCC1, ETS2, SPDYA, WDFY2, LMNA, CUL2, WDR38, ZC3H12D, PDGFA, CNOT1, ZCCHC14, CHMP5, ALKBH5, B3GALNT1, MED1, H2BC21, MPDU1, GAPDHS, ZNF266, ZNF688, RABEP1, TM2D3, POLR2A, FOXJ2, TOP3B, XRN1, STBD1, C3orf70, OSBP, KNTC1, LGALS9, CPQ, SMPD4, ST6GALNAC6, RBM27, TSC22D1, WDR83, RHOBTB2, UIMC1, DUSP22, AATF, SIK2, C1orf167, ZNF428, CCAR2, KLF13, RSRC1, SPRED3, TMEM167A, TRIM56, TXK, BICRAL, MMS19, CCDC77, SYNC, ARL5A, C1QL3, MTMR2, VPS35, SDE2, TMEM91, SLC5A11, ARHGAP25, MRI1, ACAT2, LRIG1, SLC5A10, LLGL2, ZNF207, FAAP20, UBASH3A, FBRSL1, TAF1C, SNAP29, KCNMB3, C9, DONSON, SHE, MAP4K2, SYMPK, SIAH1, HSBP1, NID2, MFN2, EIPR1, SLC4A4, CHADL, ADO, FGA, FMR1, PAK4, CTSO, TBC1D16, IFNAR2, FDFT1, UBXN11, DPP9, PLEKHH2, CDKN1A, IGHMBP2, UBR1, WDR6, RSPH9, PPIP5K2, C6orf120, GRN, EML5, CFHR5, LDLR, EIF3F, SOS1, ADAMTS13, CROCC, LCP2, ARAP2, DLD, LRIF1, IRAK4, IDI2, CPD, SMOX, EIF2AK1, RPL35A, ZNF213, SMARCA4, TMEM184A, EFNB1, PTPN12, PLAA, ZNF787, SPTLC2, ABCB10, TUBGCP2, NBAS, RAB41, BLNK, ZNF319, RHBDF2, MTERF4, C19orf73, ITSN1, GTF3C5, EPHX1, SPAG8, M6PR, H2AC15, INTS11, ELF1, INKA1, SPOUT1, BICD2, CACNA1F, CYCS, TDRD6, EXOC3L2, DMXL1, PIP4K2A, SNX19, ZNF571, THEM4, SOD1, PTK2, XRRA1, RUFY2, EHMT1, FBP1, IFIT3, EPB42, CRAMP1, ST8SIA4, SMARCD3, OTULIN, TMEM255A, MAGT1, DDB1, PGM3, WDR88, ITPKC, PDE2A, SEC14L1, DEDD, TSPAN14, NAAA, HSH2D, PSMC1, DHX36, SOX30, E2F3, CFAP157, SYNM, NOC2L, LPCAT3, SLC4A1, STK10, PTGR1, CCT4, HNRNPU, UQCC3, ACTG1, CAND1, NUSAP1, SZT2, TRPC5, SMYD4, METTL21C, RECQL5, ENTPD4, RBM7, AHNAK2, AGPAT3, C22orf15, S100A1, ADAM12, DIPK1A, ATP6V0E1, CDK6, OXSR1, TASOR2, RNF213, RANBP10, TPST2, TRMT2A, LPIN1, AFTPH, CD3G, PHF11, VPS72, IFT172, THEMIS, NDUFA3, GPKOW, MX1, TUBA8, LANCL2, DNAJB7, ESR2, TCP11L2, FAM204A, ERI2, SHTN1, USP36, ABCA2, C1orf74, MEA1, FOXO3, MRPL38, RPF1, INPP4A, PFKM, PDHA1, RFC4, NT5C2, AFG3L2, FIG4, BBIP1, NISCH, KXD1, KREMEN2, SYTL1, PINX1, LRRK2, TP53TG5, NRF1, MX2, DYNC1H1, SLC2A12, FZD4, SLC37A1, ANKHD1-EIF4EBP3, IFT38, MMD, GSR, KCNK7, TRAT1, MTHFD1, ASXL3, HERC5, BBOF1, NANOS1, EPN2, SPIN2A, ZBTB40, SMAGP, JAM3, RGL4, RAF1, RIOX2, TAMALIN, KIFC3, LGALS8, SMC3, FNIP2, EEFSEC, PRRG4, NFE2, NIT1, FBXO38, PAG1, SDCCAG8, NR2C2AP, SERF2, NAPG, MIB1, RBM23, EEA1, BRWD1, SLC25A29, PMPCB, TFIP11, HNRNPR, TUBGCP4, APOM, SVBP, NR1D1, RPS16, LMAN1, CAMK1D, ARHGAP27, PRKAR1B, ZNF664, DXO, HSD11B1, TEX10, GNL1, LRTOMT, IL18BP, CPTP, C22orf23, CASP6, CLEC2D, PSMD7, MESD, PDIA6, ZNF227, TTI2, ARK2N, MYO19, ARHGAP18, ATP2A3, TRAPPC2, FRAT2, NABP1, RPRD2, NAALADL1, EPB41L5, CALM1, TRA2B, ZSCAN2, NFAT5, RPL10, OLA1, PTGS1, KDM6A, RNF111, USPL1, SUSD5, ECHDC1, GON4L, GBA2, WDTC1, PKD2, PUM2, OPTN, NDUFS1, UMODL1, NBPF10, HABP4, MLST8, FERRY3, ZC3H11A, PHLPP1, TOR1B, ITIH4, PPM1D, LRRC46, ZNF300, ZNF398, TAF5L, LIMS1, IFNGR2, CACHD1, MRPL57, C19orf38, SRRM2, RXFP2, ELFN2, ZNF280D, CRYZ, TAF4B, ACO1, ATXN7L3B, CYP2D7, FCRL6, IL5RA, PTGER3, POLR3G, ALMS1, ALX3, CCDC92, CIRSR, GOLM1, ANKRD13B, DMTF1, CCDC142, RBM41, SH3BGRL2, ZBTB20, CD40LG, CHRNE, GNA13, CNPY2, THOC5, MEGF6, SLC12A7, PHRF1, TRIO, SLC25A32, ASB6, VAV2, GNB3, CDC25C, CD47, CLVS1, BCAR3, ANO8, GAMT, ABHD16A, PLIN3, NKAPD1, RNF4, SCAND1, ING5, DYSF, DDT, LRRC24, FOCAD, CCL3L1, ATP2C1, POLR1C, DNAAF1, SNRNP200, ALPK1, SERINC4, ITPR3, CRIPT, DGCR2, RRN3, ZNF783, RBCK1, RSBN1L, LDLRAD2, OTUD5, TOX4, ZNF84, TSEN54, ACD, USP48, ABCA9, SMDT1, NOL10, F2R, USP54, SRSF9, HLA-B, SCP2, CACNA2D2, NUGGC, SPNS3, TMEM150A, COL8A2, ATG4D, CLPTM1L, TEP1, ALAD, NPB, DND1, ANKLE1, DSE, ANKRD37, KRI1, RACK1, SEPTIN4, IRF8, ADAM17, INCA1, CHD6, NXF1, PHIP, PHKG1, CCR2, APH1A, RASIP1, MRNIP, ATP5MK, THEM5, CHMP1A, USP5, SNX11, PGAM2, ZDHHC20, MAP2K2, APOE, SYTL4, ITGB5, JMJD8, RER1, SLC35B2, TUBGCP3, RBBP8, FNDC8, DIPK1B, KCNRG, IFRD1, SPTBN1, MEGF8, CAVIN2, ZNF3, CPA5, HDAC3, OTUD3, MAP3K15, MAL, CASP4, RPLP1, TPD52L2, JOSD1, KLF6, SNF8, CCDC183, GABPB1, PRKCE, ADCY3, CASKIN1, CFAP410, CNOT6L, LMOD3, WDR54, AMFR, MDM2, POM121, CCDC38, NRBP2, ATOSA, SLC48A1, PHC1, XPO6, PGAP2, KRTAP5-2, OAS3, MASP2, ZNF30, GLT8D1, NOC3L, LCTL, TIGIT, WDR45, ADD3, TESK2, ABHD15, DOC2A, LRRC37B, RASGRP4, RARG, LILRA5, TFDP1, APOBEC2, POLR3D, LRRC41, GNG3, ASB14, ZBTB46, CARD14, ZNF569, ARG2, TSPAN31, RAPGEF2, RC3H2, CFAP77, C10orf95, ELN, IL4, TUBA1A, YTHDC2, CLEC17A, CDH17, HNRNPA0, SYCP3, GNG11, MAP2K1, RPS5, CCDC88C, IPO7, IKZF5, BCL2L12, CIMAP1A, NAGA, CTNS, MYBL1, SFXN3, EXOSC1, KPNB1, ORC4, RAC2, GLS2, PEX10, FANCA, H2BC11, USP50, STX16, SNTB1, UBE4B, FGD1, VGLL4, ZNF148, TSPAN9, UCHL5, DAP, RHPN1, SMG9, TRNT1, VPS16, VAMP3, TSSK2, XAF1, TCF7L2, NHERF4, SHBG, PHF2, MCCC1, FBL, PNPLA8, ZNF25, PHF6, ATG5, NEIL2, LRRC75A, TSPAN33, UBE2J2, PLEKHH1, C19orf44, ANAPC1, ZNF622, SMURF2, RELB, ATP5F1B, SCNN1A, TRAF3IP3, SLIT1, KIF21B, CREG1, POLR2E, TCP1, DEXI, PKDREJ, PDE4D, COXFA4L2, ESRP2, CDKAL1, PCYT1A, ARF1, CMTM4, RABGEF1, CDK5RAP3, PURB, AHCY, CAPZA2, MTSS1, PUSL1, SMIM19, TXNDC17, GRK6, TMC6, CDK4, SKIL, SQSTM1, TMLHE, MAPRE2, NBEAL1, TMEM179B, SERHL2, BAZ1B, GDI1, CHST3, OGG1, LMNB2, DDX27, HSPA6, PKN1, GBP5, ABHD16B, FCER1G, AKT2, METTL3, H1-4, BAZ1A, JAK2, RFC1, ZNF800, SBF1, SLC25A38, IL2RB, HIC1, TMEM86A, SACM1L, UBA2, MIB2, RPS12, USP4, UBE2J1, TPP2, BCS1L, FSTL3, GRPEL2, CD244, FCGR2A, PTBP1, NSF, TSN, DDTL, CACUL1, HLA-DPA1, WRAP53, CNRIP1, NPAP1, MAMDC2, KEAP1, LAP3, MRPS25, PPIL6, TIGD7, PLCB1, C5, NBEA, CLIP1, DUS4L, KIF13B, LRRC8A, ZNF91, WBP11, NOP2, PSKH1, GPAT4, QSER1, PSMB8, KLHDC8A, CHD8, MAPT, THAP4, ASCC1, POLA1, ZNF404, ATP6V1A, SORT1, PBX3, COX15, PLAC8, GORASP1, HAAO, KHNYN, KRR1, CLDN7, RSAD2, ALDH5A1, TVP23A, ATAT1, WDR46, LMO7, TMEM101, WIPI1, PLA2G2C, CRTC1, DOK4, BMP8B, PGS1, MXD3, HSPBAP1, SIRAL1, CD46, SLC6A9, LIMD2, ATG16L1, ELL3, RPL8, DENND4C, ABTB2, RFX3, MCM7, VAV1, CSRP3, PLCD4, EWSR1, RLIG1, TAP1, FCMR, B3GNT9, NSMCE3, ARHGAP19, MCM3, PRMT1, C2CD2, TLDC2, IL7, EXOSC6, ABRACL, PIM2, PSME4, TYMP, ACAP3, ATP10A, ZMYM2, MOV10, SLC25A4, SCIMP, OAZ3, RRAS, PHAX, GRIA1, ATP7A, SPATA31H1, CGGBP1, NUP88, PTGDR2, MATR3, UBR3, EVC2, ADAT2, MAPK1, PDHB, IRAK1, ADAP2, COX19, INTS8, SERPINE1, PIBF1, INTS3, FGFR1, GCM2, LONRF3, CTSW, HCFC1, ACAD8, USP49, SLC7A6, EIF4A3, USP32, LRP10, PLTP, CDK13, ZNF417, ZNHIT3, EIF1B, MAN1A1, SAC3D1, RANBP1, EXOC2, RBM33, SLFN14, STAU2, MED13, SUB1, GCFC2, SOD2, YWHAQ, TFRC, FGFBP3, SQOR, ATG9A, HNF1A, GOT2, PSMD5, RLIM, HLA-DMA, TRIM22, ADAM22, FBXO34, MIGA2, MCTS1, SLC25A47, ZNF710, SAMHD1, LRWD1, MTMR7, GATC, ADAR, NSMCE1, ARHGAP23, LENG9, TOGARAM1, DIS3L, ZNF831, PRKCD, IRF4, MMP19, TEAD3, MTERF2, TUBA4A, STAC3, ZNF503, ARSB, REPS1, DHX34, IFI6, TMEM268, ATAD1, ZDHHC7, KIF3B, UGT2B11, ACAD11, SERPINB1, THAP3, GPSM2, ZNF568, GCC2, SFT2D3, GALC, TMEM87B, STKLD1, MTHFR, MCHR1, CCDC32, SAA4, SYCE2, RTTN, GRB2, SLC46A1, HPS1, STMN1, TRIM24, ATG2B, IL18, JAKMIP3, FBXO31, KBTBD7, BACE1, MCRS1, RTN4, SERPINA1, VPS4A, LMOD2, MCMDC2, CASP7, CP, GSPT1, TBX21, NAB2, EGR2, DNM2, ACSL1, FSD2, RAB5C, TMEM140, ECHDC2, BBC3, CNNM4, CLCN2, CNTLN, SDR39U1, SELP, IL17RA, SGSH, GFI1, MTCL3, CCDC78, ILF2, SNX20, DOP1A, ANKRD10, ENDOD1, HBEGF, WDR26, F13A1, CCDC86, ELOA, EXTL2, ZNF143, GPANK1, PRG4, MANBA, HSD17B2, CPNE2, CHSY1, ATF4, DALRD3, EXT1, MAFB, TUG1, KLRD1, METTL25, CXCL10, H2AC8, MPHOSPH10, ANKS1A, TIMP2, ENTPD8, SULT1A1, TNRC6C, CHPF2, CCNA2, NAMPT, ZYG11B, APMAP, GLIS2, IL17RB, PGAP6, GPAT2, DENND4B, PRDM1, NAA15, LIMK1, IL21, ASS1, WIPI2, CDR2, BASP1, PPM1L, ASXL2, STRIP1, CSTPP1, RPA1, UBXN7, WDR24, PLEKHM1, TIMM9, LCP1, PPIL2, VHL, CEP104, EZR, FBN2, CCDC121, COASY, GLIPR1, UTRN, LMO2, CEP295, POLR3H, CACNA1C, FBXO40, USF1, FCHSD1, ACOT2, ZACN, KCNJ15, SPARC, PLPP1, SFSWAP, PET100, RBL1, ARIH1, BAIAP3, GPR68, STAG3, LCORL, B3GAT2, CHMP6, DGAT1, PITPNM2, PSMC3IP, SLC25A19, DIDO1, PADI4, CA14, MYO9B, C3orf18, WARS1, CCDC73, STRBP, UQCRHL, FAM91A1, CSAD, PARP14, FOXP3, RASA4B, LYRM2, SLTM, MYO10, ERCC1, MARCKS, HPCAL1, AP1G2, LIMK2, SLC36A4, INTS6L, MMP17, ZNF462, NTMT1, RGS19, KMT2A, ERMAP, SLC35G2, LAMP2, OAS2, TMED4, ALDH2, TMEM132A, CARMIL2, SP140L, RBM47, HSPH1, FAM219B, MAPKAPK3, ATXN10, LIN28A, HDAC10, POLR1G, RNF39, NPRL3, PAX6, CDK11B, CCDC9, SYVN1, CTBP1, POLDIP2, HECW2, SUSD1, LSM14A, METAP1, ARHGAP17, MAN2C1, HYI, RTL1, PPARGC1B, DMXL2, EIF5A2, MSMP, NAA16, SLC23A2, FANCG, COPB1, HIGD1C, PRPF40B, MKRN2, SMURF1, PRP4K, CSTF2T, MMEL1, MUTYH, DCAF1, LONRF1, GAL3ST4, ANAPC11, A1BG, SURF6, LY9, DOK1, MON1B, PXN, RAB6B, KIF22, CMTM3, MROH1, KAT5, ATP13A3, SHC1, SEL1L3, LNP1, VEGFA, DAB2, ACMSD, GPR45, REV1, TRAPPC11, DBN1, KIFC2, KIF7, SPNS2, SLCO4C1, RAB11FIP2, MTRR, EXOSC3, RAP1A, RAD17, CAMK4, MTIF3, MLC1, TARS1, ABTB1, GPX1, LARP7, TRANK1, SYNGR2, PRAF2, ADGRE1, RECQL4, VASH1, TBC1D10A, TADA1, OTUD7B, HBD, LAX1, HDAC7, PIGT, PTOV1, STRADB, SCO2, EML3, MYO7A, GDE1, RASA3, BCL11A, CIDEB, NEK9, HBP1, TNFRSF4, CASP10, ARPC1B, FANCD2OS, PHF1, GALR2, BCCIP, KCTD15, ADH6, HSD17B1, F12, TGFBR2, PDZD4, MTFP1, SUPT4H1, CC2D1B, RIPK1, ABCC4, TXLNG, CAPS, PBX1, THADA, RAP1GDS1, ZNF12, RGS2, CKAP4, PF4, DLGAP5, BCAP29, GTF3C2, YES1, MAML1, N4BP2, MICU1, IQCE, BDNF, PINK1, ZNF516, PSMB7, RTN4IP1, MCU, CFB, ATP6AP2, IFNGR1, CENPE, AEBP1, ERO1A, METTL6, SUN1, OAS1, ERBB2, PDLIM5, SNX6, IFIT1, NRBP1, PTK6, C21orf91, TMEM229B, DNAJB6, RGS6, CALD1, SART1, RNF41, ANXA1, ARHGEF39, DNPEP, RAVER2, PAXIP1, SYNRG, RLF, NFATC2IP, RPAIN, C2, CDC73, EPB41L4A, CCDC157, ABHD1, IFI30, PRDM2, TCTN1, WDR5B, GGA2, ACSL5, TRIM25, DNAH11, SELENOP, CLUL1, PTDSS1, SPG11, GTF3C3, CXCL12, NPDC1, LY75, LRG1, OTOF, SAMD9L, STX11, SAMD8, H2BC18, IAH1, CNTD1, RTL6, HDAC6, CEMP1, DPP3, PLSCR1, GBP2, CD300A, MAVS, MTRF1L, CNP, RBBP4, SETD1B, GLT8D2, PITPNA, TFAP2E, ZNF780A, ADI1, SLC46A3, VPS39, BORCS5, TNFSF10, MEIOB, MS4A2, TRIM41, FCRL3, RAB10, TBC1D4, TYK2, AGRN, IL4R, DNAJC16, GNL2, ZNF451, ZNF205, FRA10AC1, ZNF263, TMEM97, HTT, CD48, SLC5A2, ANKRD13A, FOXH1, JCHAIN, ENTREP2, GOSR2, ACO2, PCGF2, FAM120AOS, RPS27L, SRRT, CEMIP2, PRR19, EIF4G3, NUP93, ABHD2, PODXL, IRAG2, SLFN5, FOXK1, TTYH2, H2AZ2, ZNF513, SPTLC3, ABCF3, RELCH, ANGPTL5, FBXL20, TENT5C, IRF9, IL4I1, ZNF57, SIPA1L2, PIGF, TSSK4, PPP2R2B, PTPN18, SF3B3, PYGL, NAA10, ZSCAN12, FBXL18, BRICD5, FGB, HNRNPF, ZNF75D, TSSK3, DPYD, IFI44L, NKAP, INTS1, ACOT9, ANAPC10, OPRM1, PTPMT1, CRTAC1, CDC42BPA, ZC4H2, FBXW2, NRAS, PTPRU, RNF34, CENPO, HS6ST1, INPPL1, MRPL47, NPHP3, SLC7A6OS, KPNA1, MON1A, P4HB, SASH1, ZNF678, WNT3A, PLD3, NOL9, GMEB2, TOMM20L, LGALS12, TBCE, SIGLEC11, THRA, SYK, BTAF1, PTPA, BDP1, GLB1L, WDR1, TMEM220, PPP4R3A, WNT11, DUS3L, SUGP2, ZBED8L, JAK3, ERAP1, MPP1, SERPINA3, TMC8, DHX37, KCNAB1, CFAP210, RC3H1, ATE1, TMEM120B, KIF4A, VCF1, PKD2L2, ZNF460, TTC16, IKZF3, DNASE1L1, GIMAP1, DUSP3, SLC25A35, PAPSS2, INVS, ODF2L, STARD4, LPCAT1, CYP3A43, C3, MRGPRD, ITGA4, PAF1, PGM1, KIRREL1, CA6, TMEM94, MATN1
Column: 41586_2019_1236_MOESM3_ESM.xlsx-S10_RVI_AUC-Attribute
Caption: We followed **1**  This file contains Supplementary Tables 1-29 and 32-40 – see Supplementary Information document for full descriptions

Genes (256): PAF1, TUBA4A, TMEM184A, TUBA1A, CA14, CARMIL2, PTOV1, CLVS1, SAC3D1, ANKLE1, LNP1, SHBG, MLST8, ABTB2, TBC1D16, LIN28A, B3GNT9, TMEM255A, OTUD5, MAPT, CIRBP, ZNF30, LENG9, PF4, ZBTB46, OGG1, ENTPD8, A1BG, SOD1, MASP2, HBD, MS4A2, ACAD11, FGFBP3, BCS1L, COXFA4L2, PTGDR2, ADAM12, ELN, ATXN7L3B, OR1D5, SIAH1, TFAP2E, KIF9, FER, LMOD2, CAPS, ESR2, RGL4, BHLHE40, ERBB2, RAD17, APOBEC2, PROZ, TP73, GALR2, PET100, NT5C2, ITPR3, RTL1, MTFP1, KIF22, HDAC10, EMC3, PHF1, BCAR3, ZNF513, SNTB1, COL8A2, SRRT, C1orf74, FAM217A, BBC3, SNF8, PIK3IP1, FGFR1, DDT, CPNE2, MEIOB, RASGRP4, PSKH1, SS18L1, UGT2B11, CLEC17A, SLC25A4, RRAS, WDR88, IL18BP, ZNRD2, ACD, DIS3L, POLR1G, CHRNE, SUSD5, PHEX, MPDU1, ZNHIT3, LAS1L, PTK6, TRPC5, PHOX2A, RECQL5, SHE, ZSCAN2, SMARCD3, GALC, TIGD7, SMDT1, CCDC142, UMODL1, CLDN7, ENTREP2, IL4, TMLHE, LRWD1, GLT8D2, RAMAC, PAXBP1, PKDREJ, TIGIT, JAKMIP3, CPTP, CCDC78, RTN4IP1, DENND1C, PGAP2, AEBP1, MAP3K14, DBN1, ARHGAP19, ADH6, CCDC32, PITPNM2, GCM2, EGF, ITGB2, TMEM9B, ABRACL, TRIP10, ADAMTS13, FBXO40, BDNF, MAN2C1, GPANK1, IFNGR2, SIGLEC11, SCO2, ASS1, PPP1R3D, SLC35B2, SLC6A9, PLTP, CHST3, RAF1, PTGER3, MKRN2, WDFY2, CCDC86, BAZ1A, EPN2, KCNK7, BORCS5, IFT140, HSD11B1, CNPY2, NMB, CDH17, EXTL2, FOXH1, ARRDC3, GAL3ST4, PGAM2, LIMD2, LRIF1, NAAA, SERHL2, PTCH1, RAD21, MRNIP, PRICKLE2, CYP2D7, DXO, UBASH3A, SETDB1, RASIP1, PODXL, SYCE2, EGR2, TDRD6, SBF1, RASL11B, ACSL5, TMEM101, TRIM41, FMNL3, IKZF5, ARHGAP23, CLCN2, PI4KB, ANGPTL5, MYO10, H1-10, TSEN54, TTC16, CCDC77, ZNF300, CDC42BPA, CPA5, FSD2, DNAJC9, EVA1B, ZNF205, HEXA, PLEKHH1, RS1, ERI2, DNAH7, FCHSD1, NSMCE1, CIAO3, LRRC46, SCIMP, MTSS1, CC2D1B, DOC2A, GON4L, PRAF2, TXLNG, POLR1C, CSTPP1, FBP1, ATP5MK, LCP1, THTPA, UBXN10, RNF39, JAZF1, THRA, MRPL47, MTERF4, HSD17B2, TCP11L2, CACNA1F, NHERF4, RASA4B, CD40LG, CIMAP1A, RPF1, PDE2A, ATAT1, GAMT, ZNF404, C19orf73, INTS3, SLC25A19, HDGFL3
Column: 41586_2019_1236_MOESM3_ESM.xlsx-S12_RVI_clusters-Cluster_1
Caption: We followed **1**  This file contains Supplementary Tables 1-29 and 32-40 – see Supplementary Information document for full descriptions

Genes (517): CNRIP1, ALMS1, PTK2, ADGRE1, RELB, LRRK2, FBRSL1, PHIP, OTOF, PIGT, RBM28, FDFT1, PRUNE1, NBAS, MROH1, SASH1, FBXO21, ABCC4, CASP7, DCAF16, CDS2, CTBP1, HIC1, REPS1, PTPN22, SF3B3, MLC1, KIF13B, NFKBIZ, F13A1, BET1L, EXOC2, HSBP1, TAF4B, TOP3B, THOC5, RSRC1, CDKAL1, ZBTB40, ZNF213, ZSWIM6, RBL1, FBN2, KBTBD11, KANSL3, PRMT1, SLC12A7, EIPR1, TRIM24, SYNM, PRKCE, IFIT3, EML3, MAP2K2, ZNF516, ARL5A, RBBP4, SELP, CACHD1, TAB1, CSTF2T, CLIP1, LAX1, IL2RB, ERO1A, C1GALT1, HSH2D, YTHDC2, RNMT, KIF3B, KMT2A, TNFSF10, UBA2, TNFRSF4, MTHFR, ING5, ANAPC1, CCDC174, CRAMP1, DYSF, DCTN5, IFI30, ITIH4, TMEM229B, CTNNBL1, LARP7, AMFR, RAP1GDS1, TAMALIN, PRDM1, KIRREL1, XAF1, DEGS1, EPB41L5, MAFB, ZNF84, XPO6, AHCY, SIGLEC1, HELB, SYMPK, SKIL, CREG1, SFXN3, CCDC92, AGRN, DROSHA, RAB1B, PPARGC1B, PLSCR1, TLCD2, TCF7L2, DLGAP5, NABP1, RAPGEF2, SMG9, PARP11, PDLIM5, FSTL3, ARHGAP18, NUP93, NAMPT, FCGR2A, NBPF10, TENT5C, RNF41, CEP104, OTUD7B, HPCAL1, RARG, IFIT1, PIM2, USP32, C19orf38, SDE2, ZNF462, MED13, ATG16L1, MESD, KRABD3, IFI44L, CENPE, GLTP, ITGA7, INPPL1, NOL9, COX19, CHMP5, CNTLN, SPTLC2, TRANK1, FOXK1, RFX2, C2CD2, DDN, F12, ACAP3, PLEKHH2, LIMK1, RTN4RL2, BCL11A, DHX37, ZNF25, ASXL2, RBM7, STOM, BRWD1, USP4, SH3GLB2, NOC2L, CCDC9, CTSO, PADI4, PRDM2, OIP5, GPR45, VEGFA, AGPAT3, VAMP3, STAC3, CCDC88C, IL1B, SNX20, PGS1, PTBP1, MX2, CASP1, EXOC3L2, COL4A2, C3orf70, TMEM268, NRAS, ARHGAP27, ADD3, GNL3L, ZC3H11A, STX11, PURB, PHRF1, TSPAN9, KNTC1, SLFN5, RC3H2, PLAA, PML, VAV2, CFHR5, SLC36A4, PHF2, MAP4K2, GNL2, ZNF460, LLGL2, ALPK1, DLD, MYO9B, STMN1, ELFN2, SULT1A1, CACUL1, BUD23, MX1, EIF4G3, RLF, YES1, RBM41, ST8SIA4, FAM91A1, ATXN10, GPX1, CDKN2A, LYSMD3, IRAG2, MOV10, RANBP10, LYST, NR5A2, GRIA1, PRP4K, FIG4, RFX3, DNMBP, CRTC1, GSR, SMYD4, NDST1, KIF7, TAF15, IL4I1, IRF9, YWHAQ, DHX36, NXF1, RRN3, C19orf33, SLC4A4, ZNF688, PBX1, CHMP1A, PTDSS1, DMXL2, SIPA1L2, ATP5F1B, PTPRU, TSPAN33, TUBGCP3, MPP1, DGCR2, SYTL4, NRF1, S100A6, FRA10AC1, EXOSC6, FIS1, PCYT1A, FBXL18, FANCG, ATP7A, INTS6L, VPS72, RBCK1, GDE1, GDI1, NFATC2IP, JAK3, LGALS12, MLXIP, SACM1L, LIPM, SUB1, ZNF568, ATAD1, LSM14A, FBXO38, SLC4A1, HCFC1, CD3G, ANKRD44, SP140L, UBE2J2, MEGF6, WIPI2, H2BC18, CFAP77, RBM27, CCR1, SNRPB, TRIM22, OLA1, ADAP2, BTAF1, UBR1, ZNF532, CALD1, ATG5, SP4, CYP3A43, CD300A, ZMYM2, PLEKHM1, HPS1, TFDP1, NPDC1, ANKS1A, IRF8, RTTN, GNA13, SUGP2, GRN, E2F3, ZNF75D, SORT1, EVC2, OSBP, PBX3, TFRC, CXCL9, CUL2, ATOSA, PYGL, PHF11, HDAC3, SLC25A29, RC3H1, SAMD9L, PGAP6, CLUL1, NSF, TSPAN14, DHX58, BICRAL, TRIM25, IFNGR1, SLCO4C1, CHSY1, HBEGF, TAF1C, DOK1, TTYH2, OAS1, ZNF782, ZYG11B, PRRG4, SAMD8, INTS1, FNIP2, IPO7, RPL35A, NBEA, C10orf105, RHBDF2, OAS2, ANKHD1, ABCA2, LRP10, SAA1, SLC25A47, LRRC37B, HDAC6, HK3, MYD88, DAB2, HSPA6, RHPN1, EIF3F, ZNF678, DPYD, PAK4, HERC5, CFAP58, KAT2B, KLRD1, SNX19, NUSAP1, LONRF3, PDGFA, ZNF780A, ZNF280D, LMO7, KEAP1, RPRD2, COPB1, RSAD2, FMR1, LRG1, PIBF1, NPAP1, IL5RA, KIAA2013, VPS39, STRADB, AFF3, MYO7A, SPTLC3, PPIF, DAG1, CASP10, CNOT4, ZNF490, NAPG, RLIM, TYMP, ZNF503, RBM47, ZNF398, MAGED2, AGO3, SCNN1A, TM2D3, SPRED3, ATG9A, SMC3, ZNF831, OAS3, CPD, UBXN7, CROCC, IL21, MICU1, IGHMBP2, USPL1, ZNF417, PTPA, SYNGR2, CAMK4, MEGF8, ZNF664, ATG2B, IFRD1, PHLPP1, STRIP1, PARP14, UBR3, METTL14, ABTB1, LILRA5, SERF2, ZRANB2, ZNF148, ZNF783, SOCS3, IFI6, RNF213, ZNF267, ZNF319, EFNB1, SENP6, WDTC1, DNPEP, DENND4B, GHDC, CREB5, SYK, CRIPT, TIMELESS, PPP2R2B, FERRY3, GK5, CMTM3, KCTD15, ABHD16A, LGALS9, COASY, SNAP29, KCNJ15, N4BP2, QSER1, ZC3H12D, NBEAL1, ATP13A3, FOXJ2, FCRL3, ADAT2, MAVS, KAT2A, GUCY1A1, MAPKAPK3, CDK5RAP3, TUBA8, TXK, CNOT6L, TBC1D10A, KDM6A, HTT, LAMP2, PEPD, ARHGAP17, SMAD5, AOAH, RGS6, ATXN1, FAM168B, SAA2, ABCA9, ZNF451, MCU, PNPLA8
Column: 41586_2019_1236_MOESM3_ESM.xlsx-S12_RVI_clusters-Cluster_2
Caption: We followed **1**  This file contains Supplementary Tables 1-29 and 32-40 – see Supplementary Information document for full descriptions

Genes (511): CD109, CIRSR, SLTM, LMO2, ZNF569, MYBL1, METTL6, STX16, SNU13, IQGAP2, PUM2, ZDHHC7, LMAN1, FNIP1, GBP2, NFAT5, ACO1, GTF3C2, ZNF787, UBE2J1, DUSP22, MAPK1, GOT2, PPP4R3A, FBL, SLC46A3, LCORL, CHD8, ZNF622, NUGGC, GRPEL2, VAV1, DHX34, TSHZ1, PDZD4, ARHGAP25, CTSW, ENDOD1, BDP1, NSMCE3, ALDH5A1, JAK2, TUG1, RFC1, ARIH1, DMXL1, H2AZ2, VOPP1, RPLP1, GTF3C5, PSME4, LMNA, DUSP3, CDC73, SP100, SCARB2, CD48, NKAP, SAMHD1, SGTA, RAPGEF4, ATF4, KCNRG, WDR26, MAD2L1BP, CSRP1, PPIP5K2, ALAD, MAML1, MTRR, RPL8, ZNF263, KLF13, TTC17, TRIO, EIF3E, FLII, TASOR2, FBXW2, ITSN1, SNX9, EPSTI1, HAAO, BCAP29, SELENOK, SMOX, FAM204A, APOE, PANX1, DYNC1H1, POLA1, MON1B, CYCS, CSRP3, CLEC2D, IFNAR2, C2, CKAP4, NPHP3, MIB2, CHMP6, ADAR, MAN1A1, FCMR, CDKN1A, TYK2, THAP4, ST6GALNAC6, TGFBR2, SYNRG, CFAP210, MFN2, TRA2B, ACSL1, PTPN12, H2BC21, IQCE, CDK11B, GPAT4, FOXO3, PBRM1, MAGT1, SHTN1, KREMEN2, UBE4B, PIGQ, DAP, ACOT9, USP48, LCP2, AKT2, LRRC8A, RASA3, P4HB, TRAT1, ODF2L, PPM1L, SMURF2, USF1, SQOR, GSPT1, C3, CPSF6, SPARC, SERPINA3, DIDO1, DNAJB6, SH3BGRL2, ITIH4, MAP3K7CL, SEC14L1, TCIRG1, C9, MRI1, USP5, STK10, PARP4, CDK13, CLTA, QPCTL, RAB11FIP2, KIF21B, HECW2, GOSR2, TBC1D4, CRK, HNRNPR, TMEM87B, INTS8, ATP6AP2, GBP1, SRRM2, MANBA, KIFC3, ATP10A, SLC23A2, INSR, RACK1, CPT1A, ECHDC2, STK26, RGS2, ITIH3, SERPINB1, DNM2, RSBN1L, NAA16, VHL, LPCAT1, NOP2, ZNF428, AFTPH, TMEM144, MTCL3, CAMK1D, CASP4, RPS16, IRAK4, RPS27L, INVS, NRBP1, NAA15, THEMIS, OTUD3, RNF111, SAA4, PLIN3, TRAPPC11, TSC22D1, MCHR1, PRKCD, ATE1, AATF, GTF3C3, HIGD1C, MPHOSPH10, WBP11, FGA, NOC3L, RELCH, WARS1, CD47, RAC2, DUS3L, RTL6, GNG11, PSMD5, TBC1D15, ARK2N, PAG1, MRPL38, PTK2B, CHPF2, EWSR1, HS6ST1, BASP1, IRAK1, ORM1, CFI, DSE, LAP3, MAP4K4, IL4R, PINX1, ARPC1B, RAB5C, PDCD10, HNRNPF, TPST2, BLNK, FRAT2, C21orf91, RPS5, BICD2, TMSB4X, EXOSC1, ITGA4, HSPBAP1, CCT4, MCCC1, DELE1, TSN, PKD2, KPNB1, MRPL57, EHMT1, PPM1D, PSMC3, TRAF3IP3, CCL5, MATR3, ZNF512, PSTPIP2, DDX27, ZC4H2, FBXO34, PIP4K2A, SDAD1, INHBA, CDK5RAP2, H1-5, RAB10, TMEM94, LIMS1, MCM3, WNT11, ZNF143, BEX3, EEFSEC, RPA1, PCDH9, POLR2A, GIMAP1, C5, EIF4A3, LY75, SEL1L3, SH2D3A, NCK2, SNRNP200, GBP5, ETS2, XRN1, GPKOW, PRR12, SLC37A1, IRF4, THEM4, H2AC8, RPS9, KLF6, GCH1, CFB, CSF2RB, NDUFS1, SLC5A11, GRK6, ZCCHC2, ASXL3, TOGARAM1, USP36, LONRF1, F2R, INPP4A, CPQ, ZNF207, GNB3, STRBP, CLPTM1L, KIFC2, BAG1, ATP6V1A, TIMP2, LDLR, TEP1, ABCF3, UTRN, CCDC121, GFI1, VPS37A, SETD1B, HABP4, PHF6, ADO, TANGO2, HSPH1, RBM23, PLAC8, ELF1, ZNF12, RBBP8, PTGS1, SLC35G2, ITPKC, MMP17, NOL10, CD14, SERBP1, GRB2, ADI1, CALM1, SYTL1, FCRL6, SFSWAP, CAND1, CCL3L1, TMED4, WNT3A, ANKRD13B, ZBTB20, SOD2, LMNB2, FCER1G, TMCC1, TPD52L2, PKN1, USP12, LPIN1, FASTKD2, MAPRE2, UQCRHL, TRIM56, MON1A, NDUFA3, SOS1, RIPK1, H2BC11, IKZF3, ENTPD4, MIGA2, SNX4, HNRNPA0, KXD1, ALDH2, ZDHHC20, RHOA, DUS4L, IL17RA, PHAX, NRBP2, DPP9, LRRC41, MARCKS, FRMD4B, PLCB1, EIF5A2, AP5B1, NEK9, SUN1, ATP6V0E1, ZNF91, IGLL5, PPIA, ACTG1, ZNF800, TCF20, ANXA1, UBE2S, PDIA6, SCFD2, PER1, NFE2, GGA2, OPTN, ZFAND6, NOP58, DDB1, PDE4D, B3GALNT1, GMEB2, CEMIP2, ARHGEF7, SPTBN1, PTPN18, RAP1A, WDR1, VPS16, MIB1, UIMC1, CAPZA2, PLD3, CDK6, KLHDC8A, STAU2, CAVIN2, TMEM92, MCRS1, MKI67, TEAD3, FBXL20, SMARCA4, KDM7A, TARS1, CYFIP1, JCHAIN, ATP2A3, CDR2, CD46, EEA1, ITGB5, NAGA, GCC2, EIF1B, FGB, EXT1, PDCL, ZBED8L, KIF4A, CCR2, SUSD1, SURF6, SERPINA1, PLA2G2F, IL18, SNX6, ZNF266, RGS19, RNF4, PSMB9, XXYLT1, IAH1, NAA10, RPS12, VPS35, MMD, ARF1, SEPTIN4, PDHA1, INKA1, USP7, LCP1, ANKRD10, TPP2, PGM1, OXSR1, TAF5L, BAZ1B, RTN4, WDR45, RBM33, HP, TMEM167A, PDXK, ARAP2, SART1, VTI1A, TBX21, NISCH, ABCB10, ZSCAN12, POLR3D
Column: 41586_2019_1236_MOESM3_ESM.xlsx-S12_RVI_clusters-Cluster_3
Caption: We followed **1**  This file contains Supplementary Tables 1-29 and 32-40 – see Supplementary Information document for full descriptions

Paper: PMC6666404 (part 1 of 4)
